Source: Rummagene, which extracts columns of genes from supplementary tables. Genes are given as human symbols even where the study used another organism, and not in the table's order.

Genes (8): TFAM, CD163, ANPEP, IARS1, DMD, IAPP, CFTR, HTT
Column: 1984-3143-ar-21-1-e20230089.nxml-Table_2-Genes

Paper: PMC11019828
